Source: Rummagene, which extracts columns of genes from supplementary tables. Genes are given as human symbols even where the study used another organism, and not in the table's order.

Genes (11): MUC5B, MUC5AC, MUC7, MUC1, MUC4, TBXT, MUC16, MUC2, MUC6, MUC17, FUT4
Column: v1.xml-Table_1-Antigen; v1.xml-Table_4-Whipple_Uninvolved_vs_Malignant_Compartment; v1.xml-Table_4-Unnamed_3

Paper: PMC3873635
